Paper: PMC9913543
Gene lists read by software from the paper's tables and supplementary files (Rummagene). Names were converted to human gene symbols, whatever the organism studied; row order is not kept.

Column: cancers-15-00988.nxml--Study_Reference
Caption: biphenotypic carcinoma, suggesting hepatic progenitor cells as the cells of origin. As shown in **Table 1**  Most common genes with alterations found in whole-genome/exome sequencing of combined hepatocellular cholangiocarcinomaCohort size:TP53TERT promotorARID1ARB1IDH1CTNNB1KRASAXIN1KMT2DKEAP1PTENHER2FGFR2BRAFMET
Genes (14): ARID1A, AXIN1, BRAF, CTNNB1, ERBB2, FGFR2, IDH1, KEAP1, KMT2D, KRAS, MET, PTEN, RB1, TP53
